Paper: PMC2700070
Source: Rummagene, which extracts columns of genes from supplementary tables. Genes are given as human symbols even where the study used another organism, and not in the table's order.

Column: 1476-4598-8-34.nxml--Gene
Caption: and skin tissue was extracted. In both experiments, claspin (CLSPN), minichromosome maintenance complex component **1**  Function of Wee1 inhibition gene signatureCLSPNFBXO5MCM10CCNE1CCNE2
Genes (5): CCNE2, FBXO5, CCNE1, MCM10, CLSPN
